Paper: PMC10314895
Source: Rummagene, which extracts columns of genes from supplementary tables. Genes are given as human symbols even where the study used another organism, and not in the table's order.

Column: 41467_2023_39657_MOESM7_ESM.xlsx-Fig_3B-HPP-9_high_sign_hits
Genes (7): BRD3 BRD4 CBX6 COL1A1 COL6A2 HMOX1 LOX

Column: 41467_2023_Article_39657.pdf-103-Unnamed_1
Genes (5): BRD2 BRD3 BRD4 GLI1 VCL
